Paper: PMC11558115 (part 2 of 5)
Gene lists read by software from the paper's tables and supplementary files (Rummagene). Names were converted to human gene symbols, whatever the organism studied; row order is not kept.

Column: ADVS-11-2407221-s004.xlsx-EC_subclusters-Unnamed_6
Genes (1202): PDZD2 SNRPC LSM12 MAP3K7 BAMBI ARHGEF7 CDH5 REXO1 ZMIZ1 ACSL1 DACT3 PLEKHA1 CAVIN2 CDK14 SEPTIN4 ATXN7L1 PTGIS ITGA1 CYGB COL3A1 PPP1R16B CXCL14 LCORL CCND2 SLC8A1 PDIA5 RASGRP3 EGFLAM APC CTSA ZC3H13 RND3 AAK1 PHACTR2 PTPN13 LIX1L ZCCHC24 B3GAT3 CD34 PDZD11 MRAS GPC3 EVL STX5 KDM5B PAPLN PLP2 PRDM1 YIF1A DSTN DNAJB4 ACVRL1 EZR LPCAT4 HOOK3 FBLIM1 PAM PLTP APOE ATRNL1 WDR26 GOLGA2 RNF168 NRG1 PDGFRB CCDC80 SFSWAP PNRC1 SLC25A36 DYSF BOK PRKG1 RHOBTB3 PRTFDC1 ID1 NDUFB1 SHC1 HOXA10 PHC2 CLIC1 S100A6 RDX CSF1 LHFPL6 PIP4K2A IER2 JUN PSMA5 PTOV1 RNF38 LAMTOR1 MAN2A1 FCHSD2 TMEM109 MEPCE GJC1 TM4SF1 SH3GLB2 ACAT2 PDE5A SMARCA4 SRGAP1 FOXO3 KIAA1671 EFTUD2 IDS MAN1A1 ILK NOTCH3 ZNF395 WASF3 FHL3 BICD1 CPT2 ZFHX3 TCF15 MCCC2 TNFRSF1A CRISPLD2 KLC2 ABL1 ZNF33B FMNL2 SH3PXD2A ROBO1 KAZN PCOLCE APLNR PODXL EML4 C1orf35 ICAM1 C1QTNF5 LAMA4 IFI30 TSLIG3A GFUS TCERG1 CD46 LXN PTBP3 LSAMP MAGI3 MAPK11 TCF7L1 SLK FBXO33 NUCB1 TSPAN11 LIMCH1 SEMA6D TPT1 NTNG1 CDKL1 VCAM1 PDE4B EXOSC4 PEAK1 PSMC4 ATP6V0A1 TAPBP MACO1 OSER1 EIF4G1 CLEC2B OSTC LIMA1 PARVA CAV1 BCL6B CLDN5 STEAP2 TUT4 P4HA2 RNF19A ABI2 ZFYVE16 ANGPTL1 MYLK JOSD1 COL7A1 ZBTB40 GPC1 RETREG3 SLC2A3 SYDE1 MAGED1 SEPTIN9 LAMC1 SSR2 VPS26C SASH1 SDHAF1 SNAI2 HBB ZNF503 IFI44L SHROOM2 VEGFC ZFP36L2 SDHA NNT POLR2H TRIM25 COPS4 STAT1 EFNB1 RARRES2 ADAMTS12 YIPF6 SNAI1 RLIM TCAF1 MDM4 ICOSLG SORBS2 PJA1 GIT1 EHD4 SOS2 CCN1 TNFRSF21 FAM110B STRN3 KTN1 MTARC1 CTCF PTPRB GPX7 RCN1 DPM2 DBN1 QKI SPON2 AHNAK NRGN CRABP1 ADNP DIP2B BCAS3 GAP43 SCARF1 EPHX1 TXNDC5 SKP2 DMD PDE3A KIDINS220 SMARCA1 DUSP6 ZRANB1 MID1 S1PR3 FCGRT DDX24 HIPK2 MSRB3 IFT43 FABP5 NUFIP2 KLHL15 DYNLL2 POFUT2 DAAM1 PKIB EGFL6 ISYNA1 UBL3 ADGRF5 SMAP1 DCN PEAR1 IDH3B TSPO PIK3R1 HOXB9 ARHGEF12 LRRC17 SLC12A4 RGS5 ATL2 PXN PLEKHO1 C12orf75 SNX21 RBMS2 SH3BP4 HNRNPLL ZNF521 TMEM47 FLT4 EDNRB UACA SPATS2L OSBPL1A DES PATJ COTL1 ZCCHC3 PGM2 PFDN6 PLCD1 CREBZF FXYD5 GOLGB1 DZIP1 RNF139 CDKN1C EFHD2 ITM2A HBE1 TGFB1 GSTM3 CBX4 ORAI3 MRI1 EMILIN2 RBP1 CRYAB SMARCA2 RALGAPA1 SH3GL1 APOLD1 IRF7 COL4A2 PKN1 ARMCX3 ARID3A WDR45B CCDC9 ROBO2 COL15A1 SEC24A GLIPR2 PICALM RNF26 CMAS TAGLN RIN2 LGALS1 SLC71A2 HSPA9 IFT88 AP2M1 SERINC5 STX12 ALAS1 PDCD6IP TCTA JARID2 ITPRID2 RECK MANBAL PNP TSHZ1 ATP2B1 MYO10 HDAC5 GTPBP4 DYNC1H1 ATP6V0B FN1 CLDND1 NCOR2 NES DHX29 IL6ST OSBP THSD7A CPZ APP PPP2R5A CCDC34 SOX4 THOC2 CKAP4 MTPN IPO7 CSRNP1 TIPARP PECAM1 MGAT1 NUS1 SAR1B HTRA3 CRISPLD1 PPP2R5D TNS2 HMGXB4 SOX7 PTPRE NECTIN3 BKGD MPV17L2 EEIG1 ZC3H7A FAM114A1 RFLNB EGFR GNAI2 SELENOT SPTY2D1 PJA2 SECTM1 GOLM2 CRTAP TMEM97 SLC41A1 RBMS1 C1QTNF6 RASIP1 ADCY4 WFDC1 CHD7 CTSC KMT2C ADGRA3 ERCC6L2 AKAP12 P2RY1 P3H1 IRF1 AOPEP NRIP1 CCSER1 EDIL3 ADGRL2 UPP1 MMRN2 UAP1 CAST SNX2 GGA3 TXNIP MCAM TUBB6 CALD1 PTX3 UTRN BACH1 CD248 SERPINF1 ATRX SLC16A10 FSTL1 LASP1 MAPK6 SNX18 TNS3 PPP4R3A SMAGP CXCL12 NPEPPS ACACA FLRT2 HACD2 POLR1F ENHO APELA PRKCH ARL13B PITX2 LOX OSBPL8 PHLDA2 FILIP1 GLA CEP112 MYADM ZDHHC20 IRF2BP2 ELF4 LYVE1 S100A16 RALB TRAP1 RNF13 PAWR COL1A2 EXT1 KLF4 TNFAIP6 PFN2 ZSWIM6 AMPD2 SAFB2 RILPL2 COL1A1 FAM78A ZNF800 EGR1 CRK EDEM3 SMIM1 LAPTM4B KLHL4 SH3TC1 EHD3 LMO2 ITGA8 FKBP10 TOB2 ABHD12 IFRD1 EMP3 GARRE1 ANKRD50 ZFP36 UBE3A GFOD2 IKBIP STEAP1 ADAM19 CERCAM SZRD1 TANC1 GUCD1 DTNBP1 PIP4K2B RCOR1 TMEM263 RAB3GAP2 SGTA SRP72 DNMT1 BTG2 SSR4 FKBP7 TPM4 GNB4 APCDD1 CALR ETS2 DUSP5 GLT8D1 DOCK6 ADAMTS1 EP300 ZNF292 TMEM98 MCL1 NDN TIE1 HELZ LHFPL2 RNASEH2B APBB1IP MEIS2 CNN2 EPB41L2 KANK2 PSMC6 ZNF644 ZFAND2A IPO9 HCFC1R1 PUM1 GATA6 SEPTIN8 MIPEP SCARB1 NRP1 TMEM87A SLIT3 PALLD FCHO2 TSPAN6 CUEDC1 M6PR ARHGAP42 RBM19 KLHL42 SF3B1 LBH STOM SHCBP1 CMTM7 ORAI1 TRIP12 MRPS23 COL4A5 CLCC1 RAB8B STAB2 GNA13 ARID5B CNIH1 EMID1 IGF2R KIF1B PGAP1 PCGF3 FAM120A ZEB1 GAB1 APBB1 PLXNB2 EPAS1 ARHGAP18 HIBADH TBX2 RRM1 PMM1 EPB41 CHD4 FAM171A2 TNFAIP1 ARID1B ADAMTS7 COL12A1 TIAL1 TBC1D9 NBL1 HSPB2 RNF170 BASP1 ADAMTS15 CDK6 CD74 P3H3 RCAN2 MAP1B ZEB2 SMC1A ZNF367 SHFL MYDGF MAFF CDH11 PTPRM CYFIP1 SORT1 PGF CHPF ARL1 MEF2A P4HA1 PBK PLK2 FXYD7 RHOG PARM1 SRGAP2 MARCKS TTLL1 FABP3 SELENON NR5A2 ZNF655 JUP LPP PLEKHG1 AJUBA C1orf115 FLNA DOCK4 MALT1 SLC49A3 RAD50 IER5L RHBDL2 SDC2 ERG TNIK RASL11A POLH ZC3H18 TIA1 SLC39A10 FLNB EMILIN1 MIA3 TIMP2 ACP5 LIMS1 MBNL3 GYG1 SAMD4A GPC4 ID2 STK39 TVP23B ABCA1 C8orf58 MAP4K4 SUCLA2 BRI3 CLCN3 MSH4 SEC16A CD9 FJX1 TSN SMNDC1 GRB10 OLFML3 GUCY1A1 AGTR1 TRA2A MX1 KIF1C TMEM37 ZNF830 MED25 ABHD14A FARP1 CRIM1 N4BP3 ATXN7L3B ID4 G3BP2 TPP2 COLEC11 ST8SIA4 PLPP3 MMP23B SLC25A28 LYN LAMP1 DYRK2 DDIT3 DST ACKR5 LIFR EMP1 NCOA7 ATXN7 PTGR3 LTBR TMEM43 BCAT2 EXOSC8 TERF2IP ATF7IP PMP22 CHSY1 PON2 MED1 PPP1R15A CEBPD ACAA2 BUB3 PIP5K1A RTN4 TNRC6A REV3L PPP1R14A PPFIBP1 NXT1 KIAA1217 PTPRG KDM6B ARRDC3 KRR1 IER5 RAB34 GADD45B HPGD POSTN ULK1 HOXB8 VIRMA SLC39A1 SLC25A30 IER3 ARHGEF17 HLTF CSF2RB TCN2 FILIP1L RCAN3 GGTA1 SPIN1 MYBBP1A AASS SNX14 KANSL2 SERPINE2 ADGRL4 SNX5 SOCS3 NF2 SLC43A2 NID2 RCSD1 SMC4 FTH1 GNAI1 CDR2L CGNL1 MPZL1 PPIL2 ADGRE5 LGMN RRAD LPGAT1 SLC25A25 KCTD10 NSMF PRDX4 ZFP36L1 EEF2K PPIC MACF1 RILPL1 UBE2H RNPEP SMARCA5 SSC5D TGFBR3 NREP RRP15 NRBF2 COX4I2 JMJD1C KLHL9 CD320 DLC1 TGFB2 NRP2 CYTH3 RASAL2 PTH1R ATF3 VAMP8 CSPG4 TYRO3 FOXO1 IFNAR2 SGCE RSPO3 LDB2 ACTN1 CEP57 COL4A1 THAP2 USP22 NR4A1 NDEL1 RDH10 NR2F2 PCED1A LTBP4 CREB3L1 DPYSL2 TEAD1 LGALS3BP TGFB1I1 SOX6 LAPTM5 HTRA1 HDAC1 SYT2 NFIC PYGL TSPAN7 SEPTIN11 LSS SGPL1 EXTL2 TINF2 MED24 ITM2C DIAPH2 SWI5 COL6A3 RASSF3 JAG1 IFNGR2 BGN IGF2 ETS1 CYBRD1 NUP210 BMP2K MLEC DCBLD1 ATF1 LAMP2 IRAG1 SHISA4 TNIP1 NOTCH2 WTIP ZDHHC14 NOPCHAP1 SF3B2 RBBP6 MTSS1 TRIB1 HYCC1 EFNA1 NR2F1 DCBLD2 CLEC14A NPR3 PITX1 DAB2 F2R HYI CSNK1G1 SPRY4 PIK3R4 ETV3 NRBP1 SERPING1 PLXDC2 ATP1B1 NIBAN1 MGAT4B GDI2 A2M UBN2 CACNA1A CPM FRMD4B PLOD2 LATS2 SF3B3 ITGB1 PUM2 EMC4 PKIG DICER1 NFIB PDGFB KANK3 LRRFIP2 FBN1 CORO7 COL14A1 COL5A1 CHP1 GNAS IGF1 NID1 YLPM1 PRPF40A MAP3K11 TCF4 MAFG FSCN1 PITPNB ANXA1 HOPX COL5A2 SH3BP5 EBF1 FBH1 PID1 TEK CPXM2 NOTCH1 MYH11 PLGRKT VCAN ZNFX1 MTA2 NHERF1 BZW2 LGALSL GNG2 TIMP3 PRRX2 EPB41L1 PHLDA1 LOXL1 MTHFD2 ACAP2 SETD2 TPK1 PREX2 TNPO2 POLDIP2 PIK3C2A IMPDH1 LAMB1 COL6A1 ENY2 GPRC5C TCF7 HS6ST1 PRCP ELOVL7 SERPINH1 LAMTOR3 NCOR1 IGFBP7 DNAJC7 ZNF532 CLEC3B CEBPB ERC1 RAB11B KDR ZYX ASPSCR1 VCP UNC5B GNG11 ARF5 DNAJB1 PKDCC C1QTNF1 NEU1 CDC42BPB EFEMP2 CPT1C FAM89A PEG10 PLEKHA5 SEMA3A MLF2 PKNOX1 IL11RA FMR1 AMOTL2 TMEM205 TPM1 SRRM2 ATIC PDZRN3 LAMC3 FOS SLC33A2 S100B FNDC3A FKBP14 BBX B3GNT9 TGFBR1 MOSPD1 FBLN1 RASSF8 LMNB1 AFF4 CEP350 DIPK1B PRKACB C2CD2 MMRN1 MEOX2 P3H4 COLEC12 SCARB2 MEIOB BNIP3 DCXR PDLIM5 ENDOD1 LUM PALM2AKAP2 FGF13 RBFOX2 RABGAP1L QSOX1 FOSB BLTP1 VKORC1 MSN THBS1 RARRES1 SYNGR2 SLCO2B1 PROS1 ST3GAL6 TNS1 C1orf198 TAB2 THBD PRPF3 DPYSL3 FAM162B GCK SLC31A1 CTSH AEBP1 CST3 SLC2A13 CPE TENT5A IREB2 AGAP1 KAT6B LRRC32 PTN TET1 HOMER3 ITM2B FAM171A1 ASPH ALDH18A1 LRPAP1 PRR5L RCN3 GASK1B AP1G1 NPDC1 RHOQ SOCS1 CASD1 CEP85L TGM2 OSTM1 BCAS2 MYOF LDOC1 IFNGR1 LOXL2 EIF2AK2 ITGAV PNISR HMMR C1orf54 AHCYL1 MYH10 HBZ PML FNBP1L VASN NUMB ZDHHC12 MYL9 BNIP3L DCTN4 KLHL23 ZC3HAV1 COLEC10 SEMA4C GXYLT1 TPM2 BTBD7 MFGE8 IGFBP3 ALDH9A1 SPC24 VEZF1 ERGIC3 ZFPM2 CTDSP2 PRKCB PCDH17 SOCS2 TJP1 MEST PSMD4 SUZ12 SOCS4 TP53I11 DESI2 EEF1A1 TCF21 MPHOSPH10 KLHL13 AMOT DVL1 MRC2 PELI1 SERHL2 SNX13 HOXA9 TTC3 SLC66A1 BMP1 MFAP2 DHFR SHE ADAM12 TSPAN17 SPPL2A TSTD1 RBSN ESYT1 HEG1 SNRK FNTA MRC1 VASP CTNNBL1 GJA1 ACTA2 MYO7A TNFRSF1B REL TGFBR2 ARL8B SCARF2 SPTBN1 PSMD11 MAPKAPK2 BAG3 GLS ATL3 VCL SLC38A2 SAP130 ADD3 GADD45G WDR24 GUCY1B1 BAZ2B FAM107B

Column: ADVS-11-2407221-s004.xlsx-SMC_subclusters-Unnamed_6
Genes (459): UHRF1 CARHSP1 TIMM17A CHORDC1 RBM3 TRAM2 CSNK2A1 MAN1A2 COL6A3 CTDNEP1 DNAJC9 ARPC5L SSRP1 H2AC4 MAFF RPS2 CEP57 RPSA DKC1 HSPD1 ACER3 ALDH7A1 ZFP91 TMED2 THAP7 SIVA1 TMOD3 APCDD1 SLC22A17 AKT1S1 SYNCRIP DCTPP1 EIF5A PLXDC2 LIG1 SPART CSRP2 PTGES3 DAB2 SRM C11orf98 MCM5 GPX8 CENPE DCTN6 SSBP3 IGF2 SPC24 LMNB1 COPZ2 USP1 HIGD1B ACADM HMMR PTX3 PCLAF MRPS12 A2M BCAT2 CDK2AP1 SOD3 TUFM HERPUD1 NUCB2 CKS1B ARHGAP17 HMGB1 SLC49A3 PAWR TAF10 MT-CO3 UBE4B GJA1 MCM7 MAP1B C1QBP PI4K2B SFPQ CKS2 EEA1 TOP2A SLC25A5 DUT GOLT1B KIF5B CORO7 CLTC GPC4 GFUS ARHGAP10 JPT1 ZFAND2A KIF20B MRPS25 TTC3 SLC38A10 KIF23 CLIC1 IMPDH2 SHISA4 IFRD2 NAA15 S100A10 SRP72 UCHL5 PDCD5 CYCS TPD52L2 COL3A1 LUC7L2 TUBB4B NID1 LDOC1 QSOX1 OPTN OSTC TRAP1 NPR3 H2AZ1 SEC11C LUM GPC3 RYK GNAS SNRNP200 TCF4 MAD2L1 ADAMTS12 SMC1A PAPSS1 SLC25A11 PA2G4 KLHDC10 MTUS1 CDADC1 AP1G1 MYH11 PCOLCE RASSF8 DHFR ASPH HSP90AB1 SSR1 SETD5 DEK CCND1 EBNA1BP2 FRMD6 KDELR3 SPC25 KDELR2 ASIP COL5A2 RRM2 AKAP12 HSPA4 MCM6 FGFR2 FKBP4 BIRC5 LPGAT1 MEST MCM10 IFNAR2 TMEM263 MMP2 COL12A1 RPA2 TASOR2 EDNRB CALU MMP23B FMR1 VARS1 CST3 LYAR VCAM1 SEPTIN11 GMNN COPB2 LIMCH1 PLTP CCND2 KPNA2 ARHGDIA MAGED1 SMS SMIM1 HTRA3 IQGAP1 GOLM2 CRIM1 PSMC1 RPA3 PDIA5 CHPF RCN1 TAGLN2 AKR1B1 COL4A1 CPXM1 TP53I13 POM121C RBMX STMN1 PDZRN3 CCNI MTHFD2 PPP1R14B TNNT2 GLG1 RAB34 SKA2 VASN RHOD ANLN CREB3L1 SRPK1 DDB1 CMC2 SEPTIN8 WNT2 NT5C EXT1 THOC6 SSR3 DYNC1LI1 ATP2B1 CDC20 TERF1 RAD21 MKKS IGF2BP2 FKBP11 SPTY2D1 ALAD BIN1 PPA1 FABP3 HACD2 AMOT PAK1IP1 EGFR NME2 G3BP2 IQGAP2 BID EEF1B2 RARRES1 TUBA1B TMED5 ALDH1L2 MAGOHB UBE2C TENT5C TRIM25 RBBP7 RC3H2 CALM2 LRP6 GATA6 NNT MXD4 NAA38 PPID COL1A1 PSME2 TOPBP1 HSPA9 PPIH RSRC1 LMNB2 LAGE3 ABCA1 ALYREF TIPARP RBSN BUB3 AASS CNN3 KLF4 SNRPB HSPA8 KLF5 HDGF HNRNPAB LRRC17 CTHRC1 VIM CDO1 P3H1 LOX NASP H2AZ2 INSIG1 SCAF11 MATN2 SRRT ZFP2 ADAMTS5 NUSAP1 CTCF NAP1L4 EIF3B SPON1 PTN ACTB CDK4 DCN UBE2S HMGA1 KPNB1 AEBP1 NIFK TMEM214 COL1A2 HBQ1 SMC4 ARF4 CENPF METTL21A DTYMK LTBP4 TKT LSM6 CDK14 FBLN2 EIF5 KIAA1191 SERPING1 CDC42EP5 PXDC1 EMP1 TGFBR3 NAA20 FBN2 MACROH2A1 GMPS MYBBP1A NUCLEOLIN LBR PTTG1 NCKAP5 PRPF38A PPP1R14A COX6C CCT2 HDLBP RRBP1 SNRPA1 DYNLL1 XPO5 DSP WNT2B NUDC PNO1 TUBB6 YIF1B DNAJB1 EMD MPZL1 PSMD1 LAT2 ABCF1 P4HA1 TOR1AIP2 ZNF395 NUF2 BMP4 MYH10 CCNYL1 CD44 VKORC1 VKORC1L1 FBL SPON2 POLR3D COL5A1 TXNDC5 WIPI1 CDC42 ASRGL1 UBE2M NUDT14 TCP1 BEX3 PPM1G RSL1D1 PON2 RAN SMC2 CSE1L PHIP COX6B1 PLPP3 TFAM GLT8D1 PCGF5 DKK2 MFAP2 NAMPT NDUFA9 LSAMP TUBB PBK HMGB2 HAPLN1 STAM2 IFI6 RFNG ARL4A TMED3 ATAD2 COL6A1 ANP32E LSM8 EMILIN2 PEG10 PRDX5 POSTN CDCA4 P3H3 RCN3 ARFIP1 SNRPD1 FKBP14 HAND1 EIF2AK2 SUMO1 SF3A3 BAG3 TGM2 MX1 AARSD1 BCAS4 APELA PSMD14 PHGDH MT-CO1 EEIG1 ANGPTL2 ATP1B3 COL4A2 HSPE1 DYNC1LI2 TPX2 FSCN1 PGF SEC24A HMGB3 MRI1 IFNGR1 EXOSC5 PDIA2 TK1 POMP KIAA0930 LMAN1 AP1M1

Column: ADVS-11-2407221-s008.xlsx-Table_S3-1-Table_S3-1_Invasive_trophoblast_coexpressed_gene_modules
Genes (2112): TPM4 ARG1 ECHS1 FABP3 GADD45GIP1 NMT2 RPS10 UQCR10 MARVELD2 PPDPF NABP1 TMED9 FLRT3 NDUFV1 PXDN PYCR3 MRPS5 MTX2 FKBP1A BOLA1 TUSC3 BRK1 SLC25A5 PSMA6 EBNA1BP2 S100A1 APOA1 SMARCD3 YAE1 CMPK1 ABI3BP VMA12 ITCH CMTM5 LSM2 SMIM26 PARM1 ALDH3A2 TSFM SRSF11 AVPI1 GADD45A DACT2 ARF4 WTAP PPP1R2 DYNLRB1 CALD1 IRF2 MAL2 ZRANB1 RAB5C RNASE1 TEX9 PITPNC1 VCAM1 RPL17 HMGB1 ADAMTS13 SORD CDC50A GFPT2 LSM6 LAMTOR5 EID1 GALE ANXA2 CREM POLR2K DHX9 SMARCA5 DSC2 NAP1L1 HDGFL2 UTP23 YBX3 EEF1G HPRT1 ATP5PF SLC13A4 CCDC124 SLC1A3 RPS14 GNAS TFPI2 SUCLG2 PHKG1 HSPA8 AZGP1 KLHDC2 YIPF2 YPEL5 PRRC2C DENR ENAH PPIH GPR143 FH WDR45 CCT3 AURKA DNAJB6 PCMTD1 GABRP PABPC1 MRPS18C PRMT1 EMG1 TMEM11 S100A14 CITED1 WIPI2 ARL1 TPM1 MAGOH HNRNPM KRT7 MAPK1IP1L SSR2 LGALS1 ESAM FETUB ACAT1 CXCL16 GRPEL1 HRAS ITGB2 MYL4 PSMG2 HDC RBM18 RPL36A TAX1BP3 RPS23 TMEFF1 CNKSR2 RPS27A TFPI CDK9 SNRPD1 TUBA1B L3HYPDH ADRM1 TENT5A FGFR2 GGTA1 LUZP1 RGS7 MTFR1 PXDC1 SPPL2A MACROH2A1 UBE2N SYT8 SNU13 NPDC1 ELOC RPS17 LY6E RECK SNRNP27 AAMP KCMF1 VCP FXYD7 MRPL41 SAR1A NDUFS8 ANKRD29 IGFBP2 AQP1 REXO2 ALYREF LITAF CCT2 PRDX6 BBLN TIMP1 PPP1R14C RSRC2 SQSTM1 PSCA SIVA1 BZW1 PLLP ARHGDIA SLC30A10 NFKBIB TRIM27 SELENOT SLC16A11 FRRS1L MAPRE1 TRNAU1AP RPLP0 UBE2E3 GSTO1 RPL12 RNF139 ATOX1 RGCC SSB HNRNPU NME2 CTNNBIP1 CD63 MYCBP YBX1 CENPV CD47 FGF18 CFD PSMA7 NUDT4 FCRLA SLC41A1 SLC30A3 MRPL54 CDKN1A RPA3 CYP17A1 LTO1 TMEM205 PLIN2 N4BP1 PTGS2 IHH GINS4 MRPL11 PAPOLA SPMIP1 PSMD7 SNRPF TNNC2 GPRC5B AAMDC PSMD1 DEK KLHL23 CAPZB FHL2 RBIS LSM8 PKMYT1 PRPF40A RSL24D1 TMSB10 MDH1 SIN3B RPL15 AGPAT3 ARPC5L TPMT ANO6 BCCIP USE1 ATP6V0C NR1H2 SULT2B1 TIMCC DERL1 KLHDC8A SMU1 CHCHD2 TSEN15 NSD3 AIMP1 CLIC4 CALM1 DPH5 P2RY1 RPL26 RPL24 BIRC3 SMAP1 KTN1 MTCH2 CLINT1 FAU PPAN HABP2 EVA1B TMA7 PSME1 ITPRID2 PSMA3 RPN2 BEND5 NDUFB5 EIF1 NCOA2 PET100 RCAN2 ATP5ME VDR ELAVL1 MPZL1 PDLIM1 SNRPA1 PEA15 MPHOSPH10 SRI RPLP2 NOL7 HDGF PCLAF CLDN11 CLDN8 EXOSC5 TMF1 MRTO4 CRIM1 PSMB6 OGFOD3 B3GNT3 TFAP2C UCHL5 FSTL3 MRPL17 MDFI ZFP91 SOCS6 HNF1B GTPBP4 C1QTNF6 CDH2 MFGE8 CD55 PLTP YKT6 ATN1 ECH1 EMC2 SDC4 FGFR3 P4HB RPL37 LMAN1 ING2 ITGB3 CMC2 UBE2C TPM3 MYRFL SMOX CTNNA1 TRAPPC5 MBD3 ADAM9 ARL2 FBLN2 GPRC5A ARMCX6 RNASE4 CDK1 ELAVL2 RPL14 MORF4L2 COL3A1 UBE2E1 AKR1B1 GOLM1 FOLR1 FKBP9 DNAJC5 CLDN4 NDFIP1 RAB5A RAB5IF COLEC11 BHLHE40 MRPL42 ATF4 RAB18 RMND5A PRSS16 H2AX ATP5PO RPL28 CILP PTTG1 TDG FIBIN NDUFB10 PLS3 C1GALT1 CDCA8 GNG5 CIB1 PRPH BANF1 OSCP1 RPL23 DUSP9 BTBD1 SF3B5 TMED4 YPEL3 TADA1 C1QBP NCF4 PLAUR SERPINF2 EVA1C PRDX4 ABCA12 CLIC1 C1QTNF4 ZYX MMADHC ZFAND2B EEF1B2 RBMS2 TSPAN1 MAIP1 NUDT15 VRK1 GPATCH4 TAX1BP1 UBE2M HNF4A UBE2L3 PSMC2 COX7C CDKN1C HARS2 KRT15 KCNAB3 VCAN PRXL2A DAB2 PLBD1 GRB7 NDUFB4 H2AZ2 FOXF2 NDUFC1 NFIB NPB SLC29A1 BTF3 SEC61G NDUFB3 OCIAD1 MAP4K3 TGIF1 RBM38 TPX2 SNX2 CSF1R BAZ1A PAPSS1 NDUFA3 FMC1 PTS NTRK2 GATA4 BCL2L15 PKHD1L1 SPRING1 CYCS SPINT1 PIGP CDA SNAP47 ANAPC5 SLC26A3 TPT1 MED10 CDH17 SFT2D1 FBL NDUFA9 HEXA PSMA5 SUSD3 GOLGA7 EDN3 RPS3A MTFR1L RAB14 FAM32A KLF12 TTYH1 BOLA3 FKBP10 UBE2Q2 CREG1 PDE5A SLC4A4 HEXB NDUFB8 GLRX3 CAV2 SMOC2 FOXRED2 ROMO1 MIX23 DYNC1I1 SPOCK3 SKP1 MFF SNAPIN RBX1 GAMT EIF4A2 CTDSP2 ZNRD2 COX5B REPS1 CD59 ATP5F1B CHPT1 ADAM19 CENPW NHP2 POP7 UGCG DUSP16 DYNLL2 RTN3 RTRAF MPC2 PIGC GFUS SLIRP ELOVL4 HNRNPH3 SBSN TATDN2 PTGES3 WBP2 P3H1 CFAP20 ARID5B NTF4 SULF1 GABARAPL1 TMED10 PSAP HABP4 KPNA4 CAPG IGSF23 ARPP19 AEBP1 VPS36 PARP3 LAPTM4A KGD4 STUB1 SERPINB9 ENY2 RAMAC DYRK2 CD24 RPL27 BACH1 MRPL48 TAF6L HIKESHI RBM39 KXD1 PTBP1 CHMP5 COPS3 SERF2 PIK3CB NUCLEOLIN MTCH1 AJM1 FKBP3 RINL RAB11FIP1 CIAO2B UBB PSMG3 RHEB MMS19 CANX RAB15 DNAJA1 CBX3 GOLGA5 KCND2 SS18L2 ZFP36L1 CCN1 SSRP1 LSAMP ALDH1B1 PDCD6IP NASP NDUFAB1 GPER1 EIF3J GOLGB1 NT5M GPX1 MAPK10 LTBP4 FKBP14 PSMD6 RPS15 DSG2 ELF3 SORBS2 NDUFV3 THOC7 FAM89A RPS24 FKBP11 ESF1 PGAP2 ID1 CRYBG1 S100A10 ELOVL7 MRE11 RDH11 SPP1 ADAMTS18 LYAR RPL3 GCNT1 PSMD12 LAMA1 PAWR YWHAH NDUFA12 SEC11A CYB5R3 SLC35D1 ADAMTS9 UNC5D FRMPD3 PNPLA8 GLB1 GNB4 YWHAQ DLX5 SMDT1 LAMP1 NGLY1 ACAP1 NDUFA6 DDX17 UQCC3 MKKS ITM2B NDUFAF3 ST3GAL5 DDX1 RB1CC1 PDCD5 LAMTOR1 SLC25A22 LAMP2 TINAGL1 PKN3 SCIN CPM LOXL2 ERLEC1 CEBPB TTLL3 EIF1AD DTD1 HAGH KIF5B RWDD1 NMB ATG3 TEN1 GPR183 FERMT2 CDC42 RPN1 RGS5 MAP1LC3B ADGRG6 GLRX5 SATB2 ANXA7 LRPAP1 TXNDC12 TEAD1 KCNK1 SRSF6 VPS28 POMP FADD OSER1 ACSS3 DDOST CHSY3 SMCO4 MCEE RPLP1 RPL5 INKA1 POLR2C SLC25A4 RAD23A RNF167 DPY30 BAX NR1D2 AZIN1 COL4A2 BUB3 RPL23A HYI CTTN ISCU ATP6V1G1 FERMT1 TSTD1 ANKRD12 ACBD3 RPL35A PCDH7 GNAT1 S1PR3 ZCCHC24 AP2B1 IGF2BP3 CTSZ COQ2 LYRM2 EMP1 NDUFB2 AGXT PTMS CST6 MAGED1 RAB2A CUTA S100A6 CATSPER3 TCP1 DNASE2 CTSL VAPA MIEN1 APRT RGS4 MYDGF HSP90AB1 RASD2 SDHB NIPA2 MRPS26 TRAM1 VDAC1 RPS18 BLOC1S1 CERCAM ACSF2 RRAS PSMC3 PTPN4 TAF10 LAMTOR4 SPINT2 PTN NDUFB6 LSM12 CROT MPC1 ACTR3 CERS5 PSMB3 AIF1 RFTN2 ZCCHC17 HIGD1A PTGFRN APCDD1 TUBA8 BRD2 ATP6V1G3 CRELD2 RAB11A RPL18A ATP11A TMED2 PSMD13 NSA2 BSG CD9 ATP6V0D1 CEP170 MRPS17 CDCP1 RAP1A ENDOD1 NFU1 UBE2A STK24 SAMD5 CHORDC1 SLC45A4 FAM204A GCA RPS20 WNT6 DHFR NDUFA7 METAP2 FCGRT ADGRF5 UCHL3 SNF8 PRDX2 DDX24 TOMM7 GRAMD2A NMT1 RCAN1 CLDN7 OAZ1 PUF60 IDH1 TACSTD2 NDUFS7 TMEM238 SF3B6 ETNK1 DERL2 PAXX CCT5 HNRNPD PSMA1 PMAIP1 PRKCZ SUGT1 CISD1 SEC62 PDGFRA CLTA CDC34 ZNHIT1 RBP4 IKZF3 PMEL SWI5 CALM2 TMPO ARHGAP32 MAP1LC3A TMEM200A SUCLG1 SLC5A8 POLR2I TLCD4 RAB1A ACAA2 PDIA6 DDT PAK2 PLS1 CDC5L FKBP4 DNPEP HTATIP2 GCSH NDFIP2 HAVCR1 JPT1 CCDC142 TMOD3 NAA20 BRI3 WWC1 SMIM5 SMAP2 VPS4B USP14 DDX46 BASP1 HNRNPAB RHOA P2RY2 CLDN6 LARP7 AASDHPPT QSOX1 PPP1CA RNF128 PPP2R1A RPL29 CSTB ATF3 VAMP3 F10 BCAS1 CTSC FAM162A LRRC17 ARF1 NID1 CTSH TFG OSTF1 ENO1 KMT5A GALNT3 KCNT2 MANF MDH2 ENHO UBE2D3 MRPL12 MRPL57 TOMM20 ZC3H15 PSMD8 TCEA1 FKBP2 CSNK1A1 LRP2 REPS2 ARFGAP1 SPSB4 RPS11 ADRB2 MVD DNPH1 KDELR1 CCT7 WDR1 SLC5A5 VPS37A PPARG UBE2H SREK1IP1 SLC23A2 USP1 ZWINT PGRMC1 ADIPOR1 PRDX1 RNF146 SLC25A36 EIF5B SOX18 STXBP6 UCK2 YWHAE CTR9 SPRY3 ATP6V1D HNRNPA1 LSM3 LYPLA1 ACTB COA3 SPOCK1 TRPV2 WASL TBX1 FADS6 RANBP1 VTI1B RPS25 GTF2A2 NOP56 JMJD6 PDAP1 POLE4 CHST10 SNX6 SIGMAR1 CLTC EIF4A1 HYPK EDF1 SGPP2 CCNA2 NOSIP CYBRD1 PSMB7 RBM25 IFT20 SMIM19 PFDN6 CPED1 ITIH1 SLC36A2 NUCB1 CLTB RXRA CWC15 OSM ADM BTG3 ARF6 GGH EMP2 TRPM7 ZCCHC18 EIF3I SAP18 CDH5 ARPC1A TNFRSF12A LPAR1 ACE2 ACO1 CHMP2B DOK4 CA9 CDK2AP1 ACTN4 HMOX1 EIF4G1 EIF3M REX1BD SYPL1 SDC1 LARP6 SUMO1 LDLRAD3 STMN1 MME PARK7 ANAPC16 CEBPZ NDUFA2 TACC1 NRG3 SPTSSA MISP GLMP NEDD9 ECM1 MRPL55 SMPDL3A MATR3 PPP4C ARHGAP5 SLC4A5 HNRNPC YWHAB TOP2B NDUFA8 S100A16 CAVIN3 UFD1 SLC25A17 LAMA3 SPHKAP DDB1 DSTN RPL22 ZFAND5 BCL10 MCL1 TTC1 LAMTOR2 ANXA13 DPT IGF2BP2 SLC12A2 FUT2 NOP14 EHF CAVIN4 IRF6 STARD10 SMAGP SEMA3D EIF3L CLIC6 ILF3 PAK1 ATG101 CXADR RASSF3 MRPL28 FUNDC2 CD151 TMEM254 FAM91A1 TMBIM6 LONP2 SERPINH1 PPP2CA HEBP2 BUD23 NCLN ESRP1 GMDS ATP5MK PTP4A1 RPS9 XRN2 MRPS6 APEX1 SMIM14 NINJ1 SF3B2 SERTAD1 TMEM223 CHMP2A CHMP4B IRX4 PSMB2 MYO1D ESYT2 SNRPE MORN4 SPAM1 RPS15A DAZAP2 CTSF IPO7 SEC11C IFNG MAP3K7CL RAB3IP CCDC34 ARPC1B CTBS HPGD PRDM1 RHOD GFER EIF4E2 PLET1 GDI2 PSMB4 CAP1 PSMD2 TRAPPC2L CORO1B EIF5A AP3S1 TSPAN13 RBM47 POLR1E FNBP1 C1QTNF1 SLC30A9 CSRP2 PCNP SLK RHBDD2 SLC25A6 FXYD4 NCKAP1 MRPS18B LMO7 COPS2 AMDHD2 LMO2 CIAO2A TCF21 RAB17 CKB HSPA12A B2M MLF2 SEMA3C MAX SEC61A1 SORT1 AGRP DYNC1I2 TIMM8B SFPQ GPBP1L1 IGFBP5 HNRNPK ATP5MC3 NOP10 DCTPP1 XTBD1 MRPL20 IRF9 TMEM59 CCNG2 TSPAN15 LOX ACER3 IGSF8 RPL13 DAD1 CCND1 MZT1 ARHGAP29 SNRPB2 EPCAM UQCRC2 MEX3D CGGBP1 HEBP1 NIP7 GGCX RALBP1 TYMS CSNK2B GNB1 BCKDHB LUM RTF1 NT5C3A PRR13 TJP1 RPS19BP1 PSMD4 PPP1R15A CPXM2 DUSP11 DRD1 PPP1R14B RPL30 ATP10B ADAMTS5 NID2 MTPN GLRX2 EEF1A1 COX6C PSIP1 IDH2 CD81 HAPLN1 RBKS NDUFC2 EZR DYNLT1 RNF181 SCMH1 RGS14 POLR1D PAM PGLS GPSM3 ATP5MC2 ABRACL UTP3 RER1 HAND1 FNBP4 RPS28 DDX39A EIF1AX WFDC2 COL18A1 SARNP SERBP1 MAPRE3 TMEM160 CHRAC1 RUVBL1 STOML2 CHTOP TC2N GALNS RPL21 SMARCB1 FTH1 PGP STIP1 SEC61B CHIC2 TAF3 CCDC186 IGBP1 PKM THRAP3 RAP1B MXRA8 NRG2 MAF1 SPCS1 GLUD1 GABARAP CCDC136 SLC25A30 HSD17B11 LGMN PYGL UBE2I PCBP2 BIN1 RALA PHB2 CRISPLD2 CD164 CARHSP1 KMT2E PRKAR1A ALDOA NPC2 IGF2 OPTN RNF7 TBCA POLR2F NOP16 ATP6V1C2 TMEM171 BAD MYL12A MAP2K3 VMP1 EEF2 GNAI3 NUCB2 ID2 EIF6 RPL31 ABCF1 PPT2 BRD3 MRPS10 MCRIP2 ACTG1 UBE2D2 HNRNPR NCBP2AS2 RAB11B HSBP1 RPS4X RPS21 CCNL1 ARL6IP5 ILF2 RPS3 HSPA9 SEPTIN5 CDV3 WDR18 PSMG4 CPN1 HTRA1 PNKD PEMT CKS1B HOXA5 EIF4G2 GFPT1 SNRPC HTATSF1 TRA2B MTTP AP1S2 WDFY4 RFC4 MICOS13 DDX5 ARL6IP4 VTA1 CNBP SCAND1 NDUFB11 CST3 KRTCAP2 SELENBP1 ANP32B BCL7C CDH1 FUS CCDC198 ENTPD8 CHST2 CTNS EIF2S2 TGM3 SLC25A11 EIF3K MRPL58 UBALD2 ASTN2 SARAF UROC1 PARP1 PTPN2 SRP9 RAB7A MRPL14 ARFIP1 MRPL51 PHACTR1 GHITM KIF21A CHP1 UBE2G1 RBM8A DUOXA2 GK5 EIF4H MRPS15 HNRNPA3 TXNL1 RNH1 LAMC1 FAM177A1 ZIC5 RPL10A SPC25 SLC16A3 PPP1CB GYPC UBL5 EIF3F CADM3 PAIP1 CHMP3 ERP44 SRP19 RAN RAB25 SEPTIN4 CNBD2 PDCL3 HESX1 SLC7A10 CD44 RNPS1 DCTN3 RPS16 PSMB1 TLE1 RPL10 TXN2 GPAM CCSER2 HMX2 CDH11 NIFK CNN3 PTRH1 HMGN2 CINP NARS1 OAF ERBB3 STK4 MAP2K2 SRRM1 ANAPC10 BZW2 ILK LPCAT3 PI4K2B PRDX3 RNASEK RGS2 PPIG UQCRB PLAC8 ZDHHC20 YY1 AOC1 SDHD CHURC1 TBCB NDC80 GNG12 TPI1 LGI2 MRPS14 DCDC2 FCF1 DZIP1 SNRPB UPP1 NET1 NXN STX3 NAALAD2 ADH5 RIT1 CCHCR1 PARD6B NAA50 CISD3 TVP23B MRPL30 ST14 CAMK2N1 ETV1 UBE2B TOMM22 PLA2R1 GLIPR1 RIMS4 SET SLC6A12 SLC2A13 MOGAT1 UTRN EFR3B UCKL1 SNRPA CTSB CAPRIN1 COL4A1 ASZ1 PRR15 PLA2G4A ADAMTS1 SNAP91 MBOAT1 MEMO1 RPL32 UXT CSDE1 CYC1 TMEM9B HIP1R CCDC184 TXNDC5 LRP2BP DNAJC19 ACP1 VAPB SDCBP SLC1A1 GABARAPL2 DCTN2 EIF1B CFDP1 CAB39 EEF1AKMT2 VCF1 EMILIN2 COX5A CCT4 PRDX5 CAPN2 HSPE1 MBNL3 MFSD6 B4GALT5 RAC1 COX4I1 NUCKS1 ODAD3 CASP3 EEA1 ATP2B1 MRPS7 RPS27 RPS19 KIF20A LRRFIP1 PNPLA2 CCT6B DDAH1 GPAT3 PFDN4 WDR88 ATP5IF1 GMNN TSPAN9 PITX2 MRPS33 SFTA2 MYO6 AARD TMED5 RPS27L ARPC5 ANKRD17 RFC2 FIS1 TMPRSS2 PPP1R3C H2AJ VDAC2 EIF4EBP1 PRELID2 TIAL1 CALU SLC25A39 PTX3 GNB2 PSMC5 FXYD5 CAMTA1 NDUFA13 RBPMS WWTR1 LDHA CEP20 SNRPD2 TUBB3 MRPL32 PTMA CCT6A FYRD1 TSKU WNT4 RPS13 VIL1 COTL1 GSPT1 ARMC2 AMOTL2 WNK1 PTHLH MORF4L1 IGFBP3 AGPAT4 TMEM106C RNF13 KRT18 RNF4 PON2 ARC CHPF REEP5 PSMA2 CAPZA2 PFDN5 COX7B LSM7 CHCHD10 PHACTR4 UQCRFS1 FNDC3A TOX4 ASPHD2 SDF4 MIF EPS8 RRBP1 NR6A1 COPS6 NDUFS4 C1QTNF5 MAN2B2 RPS2 CTSD CTNNB1 LAP3 UBE2S NDUFAF2 RAB13 PCBP1 PFDN2 PRPF19 SLC15A2 GTF2H5 PCBD1 ETF1 HIGD2A SNX9 NDUFV2 EIF3G APOE COX6A1 SNX3 SERP1 EIF2S1 ADGRF1 RALY AGPAT2 MRPS24 MRPL40 ZCRB1 CAP2 DPP4 DNAJC8 COL5A2 SOD1 UBAP2L BEX1 BMP1 JAK1 TAF1D SBDS NELFB CRIP2 NUTF2 SOD3 SLC2A5 MYO1E CDCA3 HNRNPA2B1 THYN1 HNRNPF CCND3 RIDA ECHDC1 LCMT1 GM2A BATF3 SAT1 DNTTIP2 ATP5PD NPTN GRAMD2B SNX5 RPL34 SLC17A9 ASNS PDCD10 ATP1B3 ATXN10 NEDD8 TTC39A KPNA2 RPL8 ATP5F1A NME1 DPP3 TMEM97 IMP4 MRM3 MYLIP ZC3H10 ARPC3 SDCBP2 AGTRAP TAP1 NFE2L2 NUDC UBE2V1 SPCS3 CALR LLPH SELENOH CFL1 RAB34 PDLIM5 DNAJA2 UQCRC1 U2AF1 IFRD1 PSAT1 ISCA1 SERPINA11 ISYNA1 BNIP3L BAG1 VKORC1 PDCD6 CCDC137 MVB12A BCO2 UBFD1 RARS1 APIP MAPT SLC39A8 ABHD11 AP1S3 NUDT9 PAFAH1B1 EGFLAM ARPC2 NOSTRIN TIMM17A PTTG1IP PTOV1 BTF3L4 PWP1 TMEM47 HDAC1 POLR3D ANXA4 SERINC3 CHST13 ATP5F1D TM4SF1 PSMB10 TOP1 CLIP1 NPTX2 FSD1 GUK1 TIGD5 ATP6AP2 CLGN NUP50 CCNI HACD4 UBQLN1 RNF149 DYDC1 UXS1 NDUFS5 LAMC2 SPARC ANAPC13 PABPC4 THY1 NMNAT2 EIF4E EIF3H COXFA4 NACA MRPL24 TRIR MAPK6 SRSF3 APP HSPA4 ALDH3B2 UBC ERCC1 VSIR VPS29 PERP KRT8 ERH EXOC3L4 NME3 GON7 SUPT4H1 AP2S1 MTHFD2 PROM2 HSPA12B DNAAF6 VWCE KCNK6 PLA2G10 ROR1 MRPS12 LMAN2 PPT1 SARS1 AURKB OOEP TGFB1 POLR2G SLC38A4 PHF5A VPS26A AK2 GSN HSPD1 TALDO1 ATP8B1 SELENOF YWHAZ COL1A2 NPM1 RPL19 TOM1 FIBP BCAP31 ATP5PB GPC1 NR1H3 ACTR10 RBM42 IMMT RPL4 CCNB1 RPL11 CSNK2A1 CTH UBE2F RPL7A AQP8 EIF2A UQCRQ LIPC NUP62CL RHOC STEAP4 ELOB MAFF RPL6 NRBP1 ALPL IGSF5 ASS1 PSPC1 P3H4 ACTA2 PTPN18 S100A11 TTC9 UROD CIAPIN1 HMGA1 NUDCD2 RPS29 PNRC2 RFC3 HSP90AA1 TCEAL3 NOP58 MRPL13 RACK1 BUD31 NDUFA5 CHCHD1 UBXN1 DNM1L GRB2 SIPA1L1 GAPDH SH3D19 NDUFB7 ZNRF2 VGLL4 HNRNPDL RPL18 CBX1 BEX3 RPSA RPS8 SUMF1 IKZF4 PNRC1 CAPN8 POLR2E RPL35 EPS15 COQ10B CNDP2 NDUFA11 PPA1 FN1 TMEM123 PPID BAIAP2L1 ZFPM1 PTGFR BCAT1 GLRX ADA DRAP1 CCT8 SYAP1 TMEM50A IL18 PGAM5 LGALS3 RPL22L1 MED31 SOAT1 TPR ANXA5 SMS DOHH CCDC85A ATP5MF POLR2J PSMD14 CCDC181 CDC42EP2 LSM5 COX7A2L SSU72 CDC20 GRN ADAMTS7 TIMM10 TAGLN2 FBXO28 AKTIP ERBIN RHBG HBS1L TXNDC9 HIF1A CDKN2D MESD GJB1 POLR1H GATD3 PPP1R12A RABAC1 PSMA4 MTUS2 PKIA RFK MDK COL23A1 UBE2R2 SPC24 MARCHF5 SRP14 EPAS1 DNAJB9 TARBP2 HK1 WDR43 NDUFA1 TLN2 GINM1 PAQR5 PKD2 PTBP3 SH3GLB1 DUT DLGAP5 FDX1 SNRPD3 SLC7A9 MEP1B ITGA6 BACE2 ATP1B1 SERPINF1 DDX27 EIF3D AKIRIN2 PLA2G12B CD2AP VAMP8 ABHD17A RAB4A ACP2 PA2G4 DPM3 ARHGDIB AP2M1 RPS12 DUSP3 MYL6 FAM163A FLOT1 DCN KLF5 DYNLL1 GRK3 SEC13 PHLDA2 PDIA3 PXYLP1 DNAJB1 MRPL27 MED6 AKR1A1 IQGAP2 ACSL4 GPX4 EMC6 RIOK3 COL1A1 XBP1 GLUL DBI HTRA3 SLC35G1 OAT ASH2L AHSA1 FBLN1 VAT1 TIMM17B PEBP1 INPP1 CH25H HBP1 ESD SELENOM KANK4 ZFAND6 ATP2B2 FGL2 FAM133B PFDN1 PFN1 PLK5 APLP2 MRPS34 KCNAB2 EIF3A NAT9 DUSP14 CAPNS1 ATE1 MYRF SUB1 BLVRB SSR4 TBX5 ZFYVE21 HMGN1 LSM4 MRPL23 MAK16 MGST3 MMP1 SNRPG SPN CYSTM1 DCUN1D5 NMD3 RRP15 PRICKLE4 UBXN4 MRPL44 PPIB CHCHD5 MED21 CAMK1 APOB G3BP1 PTP4A2 UBA6 BEX4 NAA38 CACYBP ABT1 SLC7A4 IMPDH2 COPE RPS5

Column: ADVS-11-2407221-s008.xlsx-Table_S3-2-Unnamed_1
Genes (8): NDUFS4 EIF3H ARPC1B SNF8 TAF10 MRPL23 UBC RPS14
